Paper: PMC9229061
Gene lists read by software from the paper's tables and supplementary files (Rummagene). Names were converted to human gene symbols, whatever the organism studied; row order is not kept.

Column: pharmaceuticals-15-00654.nxml--Gene_Name
Caption: Comparing these findings with those provided by enrichment analysis (**Table 3**)  Top 10 genes ranked by degree methodAKT1TNFSRCEGFRSTAT3MAPK3CASP3MTORMAPK1PIK3R1
Genes (10): SRC, MAPK1, TNF, EGFR, PIK3R1, AKT1, MAPK3, MTOR, CASP3, STAT3
